Paper: PMC7956268
Gene lists read by software from the paper's tables and supplementary files (Rummagene). Names were converted to human gene symbols, whatever the organism studied; row order is not kept.

Column: polymers-13-00677.nxml--Unnamed_0; polymers-13-00677.nxml--Formulations
Caption: responses including EE% (Y1), PS (Y2), PDI (Y3), and ZP (Y4) are listed in **Table 3**  Responses on encapsulation efficiency percent (EE%), particle size (PS), polydispersity index (PDI), and zeta potential (ZP) of the generated formulationsF1F2F3F4F5F6F7F8F9F10F11F12F13F14F15
Genes (10): ATP5PF F10 F11 F12 F2 F3 F5 F7 F8 F9
